Paper: PMC4044825
Gene lists read by software from the paper's tables and supplementary files (Rummagene). Names were converted to human gene symbols, whatever the organism studied; row order is not kept.

Column: v1.xml-Table_1-Rat
Genes (10): C2 C3 C4A C5 C6 C7 C9 CD1A CD4 SLC25A5
